Paper: PMC10764507
Gene lists read by software from the paper's tables and supplementary files (Rummagene). Names were converted to human gene symbols, whatever the organism studied; row order is not kept.

Column: Data_Sheet_2.XLSX-DESeq_result_unnormalize-Unnamed_0
Caption: Click here for additional data file
Genes (429): ACTB, ACTG1, ACTR2, ADAM12, ADGRG6, AFDN, AFTPH, AHNAK, AKAP13, AKAP9, ANKRD12, ANKRD30B, ANKRD36, ANKRD36B, ANP32B, ANXA2, AP3S1, APP, ARHGAP26, ARL8B, ATP7A, B2M, BBS9, BCKDHB, BIN2, BMP2K, BOD1L1, CA1, CALD1, CALM1, CALR, CAPN2, CARMIL1, CASC3, CBX3, CCDC171, CCDC18, CCDC6, CCDC7, CCDC88C, CD36, CD59, CELF2, CENPF, CHD6, CHD8, CHD9, CHP1, COPS2, COX7C, CREB1, CREB5, CRK, CRTAP, CSDE1, CSH1, CSH2, CSHL1, CWC27, CYBB, DEFA1B, DEFA3, DENND4A, DHX8, DNMT1, DST, DYNC1H1, EEF1A1, EEF1B2, EEF1G, EEF2, EFCAB14, EGFR, EIF3CL, EIF3F, EIF3H, EIF4G2, ENAH, EPC2, ERG, ESYT2, FAM107A, FCGR2B, FCHSD2, FKBP3, FNBP4, FNDC3A, FOXN2, FOXO1, FTL, G3BP1, GAPDH, GAPT, GATAD2A, GHITM, GKAP1, GNA13, GNAI2, GNAS, GNLY, GON4L, GTF3A, H2AC6, H3-3A, HBA1, HBA2, HBB, HBG1, HBG2, HDLBP, HDX, HEBP2, HERC2, HIPK2, HIVEP1, HIVEP2, HNRNPA2B1, HNRNPA3, HNRNPR, HSP90AA1, HSPA8, HYCC2, IFI16, IFITM2, IKZF2, IL33R, IMMP2L, ITPRID2, ITSN2, JADE1, JARID2, KIAA0232, KIAA0586, KMT2E, KMT5B, KRAS, LARP4B, LCP1, LDLRAD4, LIMS4, LMO2, LOC101927345, LOC101929601, LOC107984449, LOC112268317, LOC112268384, LOC124903619, LOC124905331, LPGAT1, LRRC8C, LSM8, LYRM2, LYRM4, LYZ, MACF1, MAGI2, MALT1, MAP3K4, MAP3K7CL, MAP4K3, MAPK1, MCTP2, MED13L, METAP1, MEX3C, MRPL30, MRPL42, MSN, MT-ATP6, MT-ATP8, MT-CO1, MT-CO2, MT-CO3, MT-CYB, MT-ND1, MT-ND2, MT-ND3, MT-ND4, MT-ND4L, MT-ND5, MT-ND6, MTHFD1L, MTHFD2L, MTM1, MTMR11, MUC3A, MYH9, N4BP2L2, NACA, NACA2, NAMPT, NAV1, NBEAL1, NBPF10, NBPF12, NBPF14, NBPF15, NBPF19, NBPF20, NBPF26, NBPF8, NBPF9, NCOA1, NCOR1, NDUFS7, NEBL, NFATC3, NFIA, NR4A2, NRK, NSA2, NUCLEOLIN, NUDT4, NUDT4B, OBSCN, PABPC1, PAG1, PALM2AKAP2, PAPPA, PARP8, PAX7, PCDH9, PCGF5, PCMTD1, PCNP, PDE1C, PDE4DIP, PDPK1, PEAK1, PFDN5, PHACTR2, PHIP, PIAS1, PIK3AP1, PIK3R1, PKM, PLCG2, PLEC, PMS1, PNN, POTEF, POTEJ, PPBP, PPIA, PPM1M, PPP1CB, PPP1R12A, PPP6R3, PRKACB, PRKAR1A, PRRC2C, PSG1, PSG2, PTMA, PTPN12, PTPRC, RACK1, RAI14, RAP1B, RAP2A, RAPH1, RBM25, RBM8A, REPS1, RFC3, RFX7, RGPD1, RGPD2, RGPD5, RGPD6, RGPD8, RGS18, RHOA, RNF13, RNF19A, RNF213, RPL11, RPL12, RPL13, RPL13A, RPL14, RPL15, RPL19, RPL21, RPL22, RPL23, RPL23A, RPL24, RPL26, RPL27, RPL27A, RPL3, RPL30, RPL31, RPL32, RPL34, RPL35, RPL35A, RPL37, RPL37A, RPL39, RPL4, RPL41, RPL5, RPL6, RPL7, RPL7A, RPL9, RPLP1, RPLP2, RPS11, RPS12, RPS13, RPS14, RPS15, RPS15A, RPS16, RPS17, RPS18, RPS19, RPS2, RPS20, RPS21, RPS23, RPS24, RPS25, RPS27, RPS27A, RPS29, RPS3, RPS3A, RPS4X, RPS5, RPS6, RPS7, RPS8, RPSA, RPSA2, S100A8, S100A9, SASH1, SEMA4B, SEPTIN6, SERHL2, SETBP1, SFMBT2, SFSWAP, SGMS1, SH3BGRL3, SIN3A, SIPA1L1, SLC24A1, SLC38A2, SLTM, SMAD2, SMARCC1, SMC1A, SMCHD1, SMG1, SMYD3, SRCAP, SRGAP2, SRGAP2B, SRRM2, SRSF5, SSR2, STAU2, STK26, STK38, STRN3, STXBP3, STYX, SUCO, SUV39H2, SYNE1, SYNE2, SYNPO, TACC1, TAOK3, TBC1D22B, TBC1D3D, TBX3, TET2, TFRC, THBS1, THEMIS, TMSB4X, TNS1, TPR, TPT1, TRAK2, TRIO, TRMT11, TRNP1, TRPV2, TSPYL4, TTN, TUBB, TXNIP, UBA52, UBB, UBC, UBE2D2, UBE2D3, UBE3D, UBXN4, USP35, USP8, UTRN, VAMP4, VAPB, VGLL3, VPS13B, VPS35, VPS8, WNK1, XRN1, YBX1, YTHDC1, YWHAZ, ZC3H13, ZEB1, ZFAND6, ZFHX3, ZMPSTE24, ZNF107, ZNF141, ZNF207, ZNF91

Column: Table_1.DOCX-1-Unnamed_0
Caption: mixture to enhance amplification. The resulting amplicons were visualized through standard agarose gel electrophoresis (**Supplementary Data 1**)  Click here for additional data file
Genes (11): C12orf57, C2, C3, C4A, C5, C6, C7, C9, CD1A, CD4, SLC25A5

Column: Data_Sheet_3.XLSX-DESeq_significantresults_unnorm-ACTB
Caption: Click here for additional data file
Genes (113): ADAM12, AFDN, ANKRD36, ANKRD36B, BIN2, CAPN2, CBX3, CCDC18, CCDC6, CELF2, CHP1, COPS2, CREB1, CYBB, DHX8, DNMT1, DYNC1H1, EEF1B2, EEF2, EPC2, FCHSD2, FKBP3, FNBP4, FOXO1, G3BP1, GAPT, GKAP1, GNA13, GNAI2, HIVEP1, HNRNPA2B1, HNRNPR, IL33R, ITPRID2, JADE1, KMT5B, LOC107984449, LOC124903619, LPGAT1, LRRC8C, LYRM4, MAGI2, MALT1, MAP3K4, MAP4K3, MED13L, METAP1, MSN, MT-CO2, MT-CO3, MT-ND5, MTHFD2L, MTMR11, NACA, NACA2, NAMPT, NBPF8, NEBL, NSA2, NUDT4, NUDT4B, PAX7, PDE1C, PDPK1, PHACTR2, PMS1, PRKAR1A, PRRC2C, PSG2, RGPD1, RGPD2, RGPD5, RGPD6, RGPD8, RGS18, RNF213, RPL23, RPL37, RPL6, RPS11, RPS21, RPS23, RPS25, RPS27, S100A9, SASH1, SFMBT2, SFSWAP, SGMS1, SLC38A2, SMYD3, STK38, STXBP3, SUV39H2, SYNPO, TACC1, TAOK3, TBC1D22B, TET2, THBS1, TSPYL4, UBB, UBE2D3, USP35, UTRN, VAMP4, VPS13B, WNK1, XRN1, YTHDC1, YWHAZ, ZFAND6, ZMPSTE24

Column: Data_Sheet_5.XLSX-brown_module-Gene
Caption: Click here for additional data file
Genes (69): AFDN, AHNAK, ANKRD36, ANKRD36B, ANP32B, AP3S1, BBS9, CALR, CBX3, CCDC18, CELF2, CHD8, CREB5, CYBB, DYNC1H1, FCHSD2, FOXO1, GHITM, HEBP2, HNRNPA2B1, HNRNPA3, HNRNPR, KIAA0232, KIAA0586, KMT5B, LOC107984449, LOC124903619, LYRM4, MACF1, MAGI2, MALT1, MAP3K4, MCTP2, MRPL42, MTHFD2L, NAV1, NDUFS7, NUP58, OBSCN, PAPPA, PAX7, PDPK1, PIK3AP1, PLEC, PRKACB, PSG2, PTPRC, REPS1, RFC3, RGPD1, RGPD2, RGPD5, RGPD6, RGPD8, RNF13, RNF213, SFMBT2, SGMS1, SIN3A, SLTM, SRCAP, SYNE1, SYNE2, TACC1, TAOK3, TNS1, UBE3D, VPS35, ZFHX3

Column: Data_Sheet_5.XLSX-yellow_module-Gene
Caption: Click here for additional data file
Genes (72): ATP7A, CALD1, CALM1, CARMIL1, CASC3, CAV1, CCDC6, CCDC88C, CD36, CENPF, CHP1, COPS2, CREB1, CRK, CSDE1, DNMT1, EEF2, EGFR, EIF4G2, EPC2, FKBP3, FOXN2, GATAD2A, GKAP1, IFITM2, ITPRID2, LMO2, LYRM2, MAP4K3, MAPK1, MED13L, METAP1, MNDA, MSN, MT-ATP8, MT-CO2, MT-ND6, MTM1, MTMR11, N4BP2L2, NAMPT, NFIA, NUCLEOLIN, PAG1, PFDN5, PHACTR2, PPP1R12A, RAI14, RPL27, RPL31, RPL35A, RPL4, RPS23, S100A8, SASH1, SMAD2, SMC1A, SRGAP2B, SRSF5, STK26, STK38, SUV39H2, TET2, TFRC, THBS1, TRNP1, TSPYL4, UBE2D2, UBE2D3, UTRN, YTHDC1, ZC3H13

Column: Data_Sheet_5.XLSX-turq_module-Gene
Caption: Click here for additional data file
Genes (121): ACTB, ACTR2, ADGRG6, AFTPH, AKAP13, AKAP9, APC, APP, ARHGAP26, ARHGDIB, ARL8B, ATP9A, BIN2, BMP2K, BOD1L1, CAPN2, CCDC171, CD74, CHD9, CRTAP, DENND4A, DHX8, EEF1B2, EFCAB14, EIF3CL, EIF3F, EIF3H, ENPP4, FAM107A, FNBP4, FNDC3A, FTL, GAPT, GNAI2, GNAS, GNLY, GON4L, GTF3A, HIVEP1, HSP90AA1, IL33R, ITSN2, JADE1, JARID2, KMT2E, LCP1, LOC107986768, LPGAT1, LRRC8C, LSM8, LYZ, MRPL30, NACA, NACA2, NCOA1, NEBL, NUDT4, NUDT4B, PCGF5, PCMTD1, PIK3R1, PKM, PMS1, PNN, POTEJ, PPIA, PPP1CB, PPP6R3, PRKAR1A, PTMA, RAP2A, RBM8A, RFX7, RNF19A, RPL13A, RPL14, RPL22, RPL23, RPL26, RPL37, RPL41, RPL5, RPL6, RPLP2, RPS11, RPS13, RPS14, RPS15, RPS24, RPS29, RPS5, RPS6, RPS7, RPSA2, SEPTIN6, SFSWAP, SH3BGRL3, SLAIN1, SLC38A2, SMG1, STXBP3, STYX, TBC1D22B, TBX3, TPR, TRIO, TRMT11, UBB, UBXN4, USP35, VAMP4, VAPB, VPS13B, WDR44, WNK1, XRN1, YWHAZ, ZFAND6, ZMPSTE24, ZNF107, ZNF207
